Paper: PMC10157935
Source: Rummagene, which extracts columns of genes from supplementary tables. Genes are given as human symbols even where the study used another organism, and not in the table's order.

Column: 12885_2023_10892_MOESM1_ESM.xlsx-Sheet1-Unnamed_1
Caption: genes associated with uterine corpus endometrial carcinoma (UCEC) dataset [7] in TCGA (TCGA-UCEC) (Table **S1**)  Supplementary Material 1
Genes (273): ABRAXAS1, AEN, ALKBH1, ALKBH2, ALKBH3, APEX1, APEX2, APLF, APTX, ASCC3, ATM, ATR, ATRIP, ATRX, BABAM1, BABAM2, BARD1, BCAS2, BLM, BRCA1, BRCA2, BRCC3, BRIP1, CCNH, CDC25A, CDC25B, CDC25C, CDC5L, CDK7, CETN2, CHAF1A, CHEK1, CHEK2, CLK2, CUL3, CUL4A, CUL5, DCLRE1A, DCLRE1B, DCLRE1C, DDB1, DDB2, DMC1, DNA2, DNTT, DUT, EID3, ELOA, ELOB, ELOC, EME1, EME2, ENDOV, ERCC1, ERCC2, ERCC3, ERCC4, ERCC5, ERCC6, ERCC8, EXO1, EXO5, FAAP100, FAAP20, FAAP24, FAN1, FANCA, FANCB, FANCC, FANCD2, FANCE, FANCF, FANCG, FANCI, FANCL, FANCM, FEN1, GADD45A, GADD45G, GEN1, GTF2H1, GTF2H2, GTF2H3, GTF2H4, GTF2H5, H2AX, HELQ, HERC2, HES1, HFM1, HLTF, HMGB1, HMGB2, HUS1, IDH1, INO80, KAT5, LIG1, LIG3, LIG4, MAD2L2, MBD4, MDC1, MGMT, MLH1, MLH3, MMS19, MNAT1, MORF4L1, MPG, MPLKIP, MRE11, MRPL40, MSH2, MSH3, MSH6, MUS81, MUTYH, NABP2, NBN, NEIL1, NEIL2, NEIL3, NFATC2IP, NHEJ1, NSMCE1, NSMCE2, NSMCE3, NSMCE4A, NTHL1, NUDT1, NUDT15, NUDT18, OGG1, PALB2, PARG, PARP1, PARP2, PARP3, PARP4, PARPBP, PAXIP1, PCNA, PER1, PLK3, PLRG1, PMS1, PMS2, PNKP, POLA1, POLB, POLD1, POLD2, POLD3, POLD4, POLE, POLE2, POLE3, POLE4, POLG, POLH, POLI, POLK, POLL, POLM, POLN, POLQ, PPP4C, PPP4R1, PPP4R2, PPP4R4, PRKDC, PRPF19, PTEN, RAD1, RAD17, RAD18, RAD23A, RAD23B, RAD50, RAD51, RAD51B, RAD51C, RAD51D, RAD52, RAD54B, RAD54L, RAD9A, RAD9B, RBBP8, RBX1, RDM1, RECQL, RECQL4, RECQL5, REV1, REV3L, RFC1, RFC2, RFC3, RFC4, RFC5, RIF1, RMI1, RMI2, RNF168, RNF169, RNF4, RNF8, RNMT, RPA1, RPA2, RPA3, RPA4, RRM1, RRM2, RRM2B, RTEL1, SETMAR, SHPRH, SLX1A, SLX1B, SLX4, SMARCA4, SMARCAD1, SMARCC1, SMC5, SMC6, SMUG1, SOX4, SPO11, SPRTN, SWI5, SWSAP1, TCEA1, TDG, TDP1, TDP2, TELO2, TOP3A, TOP3B, TOPBP1, TP53, TP53BP1, TREX1, TREX2, TTK, TYMS, UBE2A, UBE2B, UBE2N, UBE2T, UBE2V2, UIMC1, UNG, USP1, UVSSA, WDR48, WEE1, WRN, XAB2, XPA, XPC, XRCC1, XRCC2, XRCC3, XRCC4, XRCC5, XRCC6, YWHAB, YWHAE, YWHAG, ZSWIM7
